Source: Rummagene, which extracts columns of genes from supplementary tables. Genes are given as human symbols even where the study used another organism, and not in the table's order.

Genes (27): ACLY, ATP8A1, ATP9A, BRWD3, CAVIN4, CBL, DPM2, ELOVL6, EMILIN3, FRAT2, GM2A, H3-3B, HIPK1, HOXA4, LIN7C, MOB1B, NUP210, NUS1, PHC1, PRPF38A, RASSF3, SATB2, SMG7, STK39, SV2A, TP53INP1, UNK
Column: v1.xml-Table_1-GeneSymbol

Paper: PMC5823020
